Paper: PMC9876890
Source: Rummagene, which extracts columns of genes from supplementary tables. Genes are given as human symbols even where the study used another organism, and not in the table's order.

Column: 41419_2023_5598_MOESM1_ESM.docx-5-Homogenous_mRNA
Caption: detailed information of patients in cohort II and cohort III were shown in Tables **S1**  Supplementary Figures and Tables
Genes (6): AP1M2, SLC38A1, FANCD2, TIAM1, BRCA1, SKP2
